Paper: PMC11091469
Gene lists read by software from the paper's tables and supplementary files (Rummagene). Names were converted to human gene symbols, whatever the organism studied; row order is not kept.

Column: Table_2.xlsx-Table_1-Unnamed_1; Table_3.xlsx-Table_1-Table_S3_Heterogeneity_and_horizontal_pleiotropy_tests_of_forty-one_inflammatory_cytokines_on_Osteonecrosis; Table_6.xlsx-Table_1-Table_S6_Heterogeneity_and_horizontal_pleiotropy_tests_of_forty-one_inflammatory_cytokines_on_Drug-induced_Osteonecrosis
Genes (23): CCL2, CCL27, CCL5, CCL7, CSF1, CSF3, CXCL1, CXCL9, HGF, IL10, IL13, IL17A, IL18, IL2, IL4, IL5, IL6, IL7, IL9, KITLG, MIF, TNFSF10, VEGFA
